Source: Rummagene, which extracts columns of genes from supplementary tables. Genes are given as human symbols even where the study used another organism, and not in the table's order.

Genes (14): ATXN2, DOCK10, GRID2, HOXB1, IL20RA, MAGI2, PEX5L, PLCL1, SLIT1, SRGAP1, TIAM2, TRIO, XKR3, XPO1
Column: appi.ajp.2011.11040551.nxml--Unnamed_3
Caption: to a sample size of 1,000, λ1,000 was 1.054. No SNP achieved genome-wide significance. **Table 2**  Top 20 Independent Single-Nucleotide Polymorphisms (SNPs) in an ADHD Genome-Wide Association Study (GWAS)Closest GeneIL20RAHOXB1TRIOMAGI2ATXN2SRGAP1LOC100128765-DOCK10PLCL1DLEU2GRID2PEX5LSLIT1XPO1TIAM2XKR3

Paper: PMC3601404
